Gene lists read by software from the paper's tables and supplementary files (Rummagene). Names were converted to human gene symbols, whatever the organism studied; row order is not kept.

Genes (5): GAPDH, EPOR, CCND1, CCND2, AKT1
Column: Table1.DOCX-1-Antibodies
Caption: Click here for additional data file

Paper: PMC9988911
